Source: Rummagene, which extracts columns of genes from supplementary tables. Genes are given as human symbols even where the study used another organism, and not in the table's order.

Genes (12): CD36, CD68, CD86, CX3CR1, GAS6, IL17A, MFGE8, MKX, MRC1, PCNA, SCX, TNMD
Column: mmc1.docx-0-Table_S1_Antibodies_used_in_the_study

Paper: PMC11872693
